Paper: PMC6051722
Source: Rummagene, which extracts columns of genes from supplementary tables. Genes are given as human symbols even where the study used another organism, and not in the table's order.

Column: v1.xml-Table_4A-Gene
Genes (6): ANGPTL3, APOA5, APOC3, LIPC, LIPG, LPL

Column: v1.xml-Table_4B-Gene
Genes (6): ANGPTL3, ANGPTL4, APOA5, APOC3, LIPC, LPL
